Paper: PMC10177937
Gene lists read by software from the paper's tables and supplementary files (Rummagene). Names were converted to human gene symbols, whatever the organism studied; row order is not kept.

Column: ijms-24-07919.nxml--Gene_Name
Caption: proteins. On day six, 74 proteins were upregulated with a fold change > 1.75 (**Table 1**)  Upregulated proteins with fold-change > 1.75 on day six detected by LC-MS/MS, ordered according to fold-changeFLNCLCP1SPP1VTNMVPFN1PLGCA1FGBMX1MX2FGGFTLCLUFLNBCPAPOEHBBCATLLGL2STAT1ARPC1BSTAT3HBA1CNN3ANXA2CRYABPTGDSLGALS3GPX1ANXA1FAM129BAPOA1SERPINA1FTH1TAGLN2AHSGVIMANXA5KCTD12TUBB6FLNASORBS1SFRP2EHD4SNAP23IQGAP1GFAPGUSBCLIC1CAPGSTOMHLA-AHERC4TGM2FOLH1RHOGGFPT1ARPC5CNDP2FLOT2PTBP1MAGED2CROCCBLVRBPSME2ETF1AHNAKTFLMCD1PSME1TNCPTRFTPM1
Genes (74): FTL, APOE, MX2, EHD4, CNDP2, FTH1, FLNC, VIM, VTN, AHNAK, CA1, CROCC, SERPINA1, LMCD1, CP, CNN3, MAGED2, ARPC1B, FN1, CLIC1, TUBB6, FLNB, MVP, APOA1, LLGL2, SFRP2, SORBS1, FOLH1, LCP1, ARPC5, TGM2, CAVIN1, ETF1, STOM, HBA1, LGALS3, PTGDS, FGG, CAT, SPP1, GFPT1, RHOG, TPM1, TNC, CAPG, MX1, ANXA1, HLA-A, FGB, STAT3, TF, TAGLN2, FLOT2, PSME2, BLVRB, NIBAN2, STAT1, IQGAP1, GPX1, KCTD12, PTBP1, GUSB, FLNA, SNAP23, ANXA2, HERC4, PLG, AHSG, PSME1, ANXA5, CLU, HBB, GFAP, CRYAB
